Paper: PMC11348522
Source: Rummagene, which extracts columns of genes from supplementary tables. Genes are given as human symbols even where the study used another organism, and not in the table's order.

Column: 10020_2024_897_MOESM17_ESM.xlsx-Pathways_in_scCM-Unnamed_4
Genes (173): PLG, TP53I3, HK1, HSPA1B, PEBP1, STMN1, LMNA, HSPA1A, PSAT1, TUBB2B, ADSL, AK3, PPP2CA, AP2A1, ACTG2, AP2A2, TUBB3, PPP2R1A, PSMD12, PSMD9, PSMB1, RHOC, CAPN2, FAF1, PSME3, LAMA4, CS, RRM1, TFPI, PSMC5, ACLY, VCL, RPIA, SAE1, APP, RAP1B, F2, ENO1, PAK2, ACTC1, YWHAZ, TUBB4B, DYNC1H1, NME1, PSMA5, PFN2, PSMA2, PARP1, CMPK1, ATIC, ARPC1B, PHGDH, SFN, PFKM, PGK1, DCTN1, ARPC5, UBA2, ACTN4, AK2, COL1A2, ARF3, TUBB, CRKL, PSMC2, GAPDH, HSPA9, YWHAE, GART, COL6A1, MYH9, PFN1, IMPDH2, DYNC1I2, UBE2K, TUBB6, PSMD3, A2M, SHMT2, PSME2, GSN, PSMD1, AK1, DUT, ARPC5L, UBE2V2, PKM, ALDOA, LAMA5, COL3A1, CAPNS1, PSMA4, PTPN11, NME2, PSMD11, PPAT, PSMB7, CFL2, HSPA8, PPP2CB, RAC1, SNCA, YWHAB, MAPK1, ACTG1, GPI, YWHAQ, ARPC2, ACTN1, CFL1, SERPINA1, RPA3, TUBB2A, PSMA3, CRYZ, ACTA1, FLNA, ARPC1A, PSMD4, YWHAH, FLNB, PSMA1, LMNB1, TPI1, TALDO1, HSPA13, PROCR, HSPA2, UBA1, SERPINE1, UBE2L3, HSPA5, PSMD2, ACTR2, VAT1, GMPS, PSMD14, ARF1, DTYMK, CAPG, ENO2, UCHL1, DYNC1LI1, PSMA7, RAC3, SERPINC1, SERPINF2, PSMB3, TLN1, PLAU, CRK, PGD, COL6A2, PSMB4, LAMB2, ME1, TKT, YWHAG, PFAS, PSPH, ACTA2, PGAM1, PSMA6, ACTB, LIMS1, VASP, UCHL5, MDH2, FN1, ALDOC, COL1A1, PSMC4, LMNB2
